Paper: PMC2847704
Gene lists read by software from the paper's tables and supplementary files (Rummagene). Names were converted to human gene symbols, whatever the organism studied; row order is not kept.

Column: gm134.nxml--Genetic_variant
Genes (5): SLCO1B1, NOS1AP, CYP2C19, CYP2D6, MAFB
